Paper: PMC5785736
Gene lists read by software from the paper's tables and supplementary files (Rummagene). Names were converted to human gene symbols, whatever the organism studied; row order is not kept.

Column: bjc2017363x1.docx-0-Name
Caption: Click here for additional data file
Genes (30): TIMP3 VEGFA ALDH3A1 GAPDH ALDH3A2 ALDH1A1 ALDH1B1 WT1 ALDH1L2 ALDH6A1 TIMP4 TWIST1 ALDH1L1 ALDH9A1 ALDH1A2 ALDH18A1 ALDH3B1 CXCR4 ALDH3B2 ALDH5A1 ACKR3 ALDH4A1 STAT3 ALDH7A1 RARRES1 ALDH2 ALDH1A3 ALDH16A1 ALDH8A1 TIMP1
